Paper: PMC13676082
Gene lists read by software from the paper's tables and supplementary files (Rummagene). Names were converted to human gene symbols, whatever the organism studied; row order is not kept.

Column: v1.xml-Table_2-Protein
Genes (10): A1BG A2M ADIPOQ C3 IGLL1 ITIH1 ITIH4 LRG1 SERPINC1 VCAN
